Paper: PMC11134422
Source: Rummagene, which extracts columns of genes from supplementary tables. Genes are given as human symbols even where the study used another organism, and not in the table's order.

Column: jcav15p3481s1.xlsx-Sheet1-Genes_in_HALLMARK_ANGIOGENESIS
Genes (36): APOH APP CCND2 COL3A1 COL5A2 CXCL6 FGFR1 FSTL1 ITGAV JAG1 JAG2 KCNJ8 LPL LRPAP1 LUM MSX1 NRP1 OLR1 PDGFA PF4 PGLYRP1 POSTN PRG2 PTK2 S100A4 SERPINA5 SLCO2A1 SPP1 STC1 THBD TIMP1 TNFRSF21 VAV2 VCAN VEGFA VTN

Column: jcav15p3481s1.xlsx-Sheet1-Genes_in_GSEA-M14493
Genes (48): ACVRL1 AGGF1 AMOT ANG ANGPTL3 ANGPTL4 ATP5IF1 BTG1 C1GALT1 CANX CDH13 CHRNA7 COL4A2 COL4A3 CXCL8 EGF EMCN EPGN ERAP1 FOXO4 HTATIP2 IL17F IL18 MYH9 NF1 NOTCH4 NPPB NPR1 NUCLEOLIN PF4 PLG PML PROK2 RHOB RNH1 ROBO4 RUNX1 SCG2 SERPINF1 SHH SPHK1 SPINK5 STAB1 TGFB2 THY1 TNFSF12 TNNI3 VEGFA
